Paper: PMC12166779
Source: Rummagene, which extracts columns of genes from supplementary tables. Genes are given as human symbols even where the study used another organism, and not in the table's order.

Column: mmc1.docx-0-Biomarkers
Genes (8): CD163, CD274, CXCL10, FABP2, ICAM1, IL18, IL6, TNFSF10
